Paper: PMC11605469 (part 3 of 3)
Gene lists read by software from the paper's tables and supplementary files (Rummagene). Names were converted to human gene symbols, whatever the organism studied; row order is not kept.

Column: mmc1.xlsx-Table_S16-Differential_down-regulated_genes_and_their_shared_frequencies_in_different_T_cell_subpopulations
Genes (352): PNISR TMED2 NUCKS1 DENND2D BCAS2 CMC1 CD52 GCC2 TOMM7 TXNIP SLC2A3 DDX17 BBX NME2 GIMAP4 CD69 GOLGA4 CCDC59 RIC3 APOBEC3G FKBP3 RNF149 LSP1 NDFIP1 PAXX EID1 TNFAIP3 AAK1 ALDOA PARP15 CCNL1 IL32 IFITM1 PTGDR CTSS CIRBP NLRC3 CNN2 PPM1K APOBEC3C PPIG SH2D1A RRP1B NEMF EAPP CELF2 CIB1 SCAF11 PRP4K ZFC3H1 CD48 RC3H1 HLA-C C12orf75 CYB561D2 STRAP RNMT VCP TRA2B SLA2 HLA-DPB1 EIF1AX LGALS1 ACAP1 SMDT1 HLA-B TTC14 EIF3L FOS IFRD1 CAPN7 PPP1R15A SYNE2 WASF2 DDX46 JUNB RFC1 SARAF FBL WSB1 KLF6 SCML4 PA2G4 CD3G DDX21 MYL6 NKTR MPHOSPH8 SIT1 NFKBIA SSB ACTG1 CDC42 DBNL NKG7 PPP1R2 NOP58 CAST CEP57 IL6R MT2A GZMA MED10 EIF1 METAP2 SBDS ZNF302 RAB2A SERF2 CCDC186 YME1L1 CLK1 ARL4A HMGN2 SRSF10 CD8B OPTN EPC1 HOPX HNRNPDL ACAP2 KLRD1 VPS51 LRRFIP1 CD8A TBCC ST3GAL1 EIF3F STK17B XAF1 ERICH1 AKAP9 GADD45B IL7R COPE IRAK4 B4GALT1 SELENOH S100B HLA-A SSR4 KRI1 ARHGAP15 HLA-DPA1 THRAP3 ARPC5 GNLY KLRC1 DNAJB6 NUCB2 TPM3 ELF1 APOL6 IFI16 ENO1 SYF2 PCBP2 TTC38 SLC25A6 RAP1A ANKRD12 SEC62 CTSW TNRC6B ARPC1B SRSF11 OSBPL8 PSMB10 BTN3A2 PAK2 NCOR1 SAT1 SRRM1 NUDT5 PPP3CC DENR BATF PSMA6 DUSP2 CCNH ID2 MIF MAP3K8 MBP RWDD1 GZMH PSMD11 CCDC12 TSC22D3 RBM39 RNASEH2C PTPRCAP ARL5A ZBP1 PMAIP1 WDR74 MEAF6 GIMAP7 OFD1 CORO1B KMT2E RSRP1 CCNI IER2 IDI1 TCF25 PSMB9 UQCRB SECISBP2 PATL2 FUS MTDH DOK2 EMB GSTP1 SYNCRIP CRBN EEF1G RIPOR2 ARHGDIB STK4 DCAF7 YWHAB FOSB PARP1 TMEM204 IFITM3 IPCEF1 CORO1A HMGN3 PCF11 STAT3 FYB1 PEBP1 GRB2 HMGB1 FNBP4 MYO1F ARPC2 SQSTM1 PYURF TUBA1A TAX1BP1 PRRC2C EIF4B MTG1 KLRC3 N4BP2L2 RCSD1 RAB29 MAPRE2 CD82 FOXP1 SYTL3 IL2RG VAMP2 PLEK ATRX CD160 JAK1 SH3YL1 SH3BP5 VPS4B HP1BP3 SYNRG TSPYL2 GZMK GLO1 UBXN4 GABARAP SRP14 LUC7L3 UPF3A PRMT2 ZNF683 EIF3E TRAF3IP3 RTN4 CCL5 TTC3 DNAJC8 SYAP1 KTN1 FYRD1 DAZAP2 DYNLRB1 SAT2 CCT2 DUSP1 SRSF7 TNFSF10 UBA52 DSTN CCDC69 CCT3 MON2 VPS36 SNRPB2 TPR CD2 CLIC1 TOMM5 ATG2A S100A4 TMSB10 VASP TAOK3 TMA7 TYROBP MORF4L1 KLRB1 C12orf57 EIF5B PNRC2 EMD NFKBIB CSTB SERINC5 PFDN5 REL ATP5ME ROCK1 C22orf39 LIME1 RSBN1 EIF3M SLFN5 NDUFAF3 COX16 TC2N ODF2L P2RY8 SMAP1 ITPRIP NSA2 EEF1A1 MAN1A2 TRA2A IDH2 PTPRC U2SURP TCEA1 PRPF38B ZBED11 ENOSF1 ARHGAP30 LITAF LTB PPP2R5C JUN RBM25 ZRANB2

Column: mmc1.xlsx-Table_S20-Unnamed_5
Genes (411): AQP3 PTPN18 SYNGR1 CLIC3 ADGRG1 HLA-DRB1 NDUFB2 KLRB1 COL6A2 LEPROTL1 ABI3 ANXA6 WDR1 CCND3 ANXA1 CD58 CALR MYL6 USP28 SERP1 ADRB2 CDK2AP2 ANP32B MYO1G EEF1B2 GNAI2 BTG1 ITGB7 CLDND1 ITGAM NPM1 DUSP2 FLNA TBCB BIN2 TTC38 ZNF683 LIMD2 SYTL2 SELL LAG3 SPTBN1 MYL12B SSBP4 PDE3B CD3D HLA-DPB1 MATK CTBP1 TBX21 FCRL6 TPM4 GSTP1 PRKCB ZAP70 MACF1 NELL2 CTDSP1 NDUFB7 LEF1 CEBPD CST7 CD3G PSMA7 ZBTB7A DSTN TTC39C LITAF PRR5L LYAR TRAT1 KLRD1 BTN3A2 LSP1 LLGL2 MYO1F JAZF1 JUN PYHIN1 GNG2 ITGB1 RASSF1 ARL6IP5 RGS10 RNF167 GRAMD1A PPA1 EIF3L TC2N HLA-DRA SASH3 GAB3 BTG2 ISG20 TLN1 PHACTR2 ITGAL TPST2 PPP1R15A AGTRAP CCL4L2 CD69 VASP PPP3CC MYL12A TPT1 CD320 PTPRC EIF4G3 RNASET2 SERPINB6 MIEN1 TPM3 TMSB4X GLIPR1 STOM AHNAK MXD4 PLEKHF1 SCP2 SARAF ATP6V0E1 CD55 BLOC1S1 SPN APMAP CD300A POMP CX3CR1 ACTN4 PTP4A2 EEF2 CD82 CD63 SYTL3 FOS CD244 GZMK BCL2 NHERF1 FBXW5 DGKA NUCB2 PPP2R5C CD52 PDIA3 CFL1 HOPX YWHAQ NKG7 PLAC8 APOBEC3C SUB1 BHLHE40 CAPNS1 MAPK1 PXN LAMP1 C12orf75 S100A10 EML4 VAV3 DYNLL1 EPB41 CLEC2B CTSW LDLRAP1 CTSC DHRS7 IFITM3 ACTR3 CD247 DIAPH1 DOK2 IL7R SSBP3 ANXA4 CHST12 IFI27L2 SPON2 GNLY EMP3 CYTH4 CD53 TMSB10 SRGN SMDT1 ERN1 CD8A TXN TUBB MYOM2 GK5 STT3B TCF7 TMEM50A NFKBIZ PPIB RAC1 SAMD3 IDH2 NFKBIA CYBA DUSP1 FGR FOXP1 TADA3 ZFP36L2 SH3BGRL3 S100A4 MTPN VCL CRIP1 OXNAD1 PPP1R18 LPCAT1 SYT11 TAGAP AOAH ARHGAP15 S1PR5 SUN2 SMAP2 IGF2R CAPN2 TUBA1B TCF25 CDKN1B CAMK4 RAP1B NBEAL2 ARPC5 GZMM SELENOW SKAP1 MTSS1 ARPC5L TGFBR3 CD27 CD99 HLA-A TFDP2 EEIG1 PAG1 CD8B KLRF1 RAPGEF1 LIMS1 R3HDM4 EEF1A1 CLIC1 C11orf21 ACTB NCR3 RNPEPL1 ARPC2 ACTG1 EFHD2 SYNE1 FGFBP2 APOBEC3G HCST CCL5 HLA-E ATF7IP2 TESPA1 ARHGEF18 GZMB FCMR PSMB8 UCP2 CYFIP2 TSPAN32 ZBTB38 RAB37 B2M PYCARD COTL1 CXCR4 DNAJB1 PLCG1 GPR183 GLIPR2 TNFAIP3 DNAJC1 TAB2 CALM1 NCK2 PFN1 SATB1 PTMS THEM4 CEP78 FXYD5 SELPLG LY6E PIM2 ABLIM1 TNFAIP8 RACK1 C1orf21 ETS1 LGALS1 LTB SRPK2 LAIR1 PLEK GPX4 TNFRSF1B EIF3E HLA-DRB5 CAP1 S100A11 ZFP36 TMEM238 HLA-DPA1 RCAN3 LILRB1 PPP2R2B JAML PSAP PRF1 MCUB OSTF1 TMEM123 HLA-C NFKB1 CMC1 PSMB9 CNN2 RSL1D1 JUND CITED2 LAIR2 INPP4B NOSIP MGAT4A LRRFIP1 CTSA VAMP8 ADGRE5 RASAL3 BSG CXCR3 ABHD17A PRSS23 EIF3G PTGDR IFITM1 RHOA ASCL2 RAC2 CD44 F2R KLRG1 ZEB2 SLC15A4 ITGB2 IQGAP2 HINT1 JUNB IQGAP1 CCDC88C SERF2 DBI MSN DDOST TRADD YWHAZ PATL2 GZMH GNPTAB NAP1L1 HLA-B TSPYL2 SLAMF7 S100A6 FCGR3A RAB1B PIK3IP1 MCTP2 FLT3LG PBXIP1 ARPC3 ANXA2 STAT1 ATP2B4 ADAM8 CAST CISD3 UBB LCP1 GZMA BATF GPX1 IFITM2 PDCD4 MBP RUNX3 PPP1CA RAB29 SERPINB1 PTPN22 PAXX PLEKHG3 CCL4 HSP90B1 GLUL SH3BP5 PABPC1 TSEN54

Column: mmc1.xlsx-Table_S22-Unnamed_1
Genes (2250): MYO18A PSEN2 KCTD17 CNTROB WAC PPM1H DTL AKAP8 CPNE5 CBX5 STAG1 ZNF468 TBCA KLHL5 OARD1 PHACTR2 UBQLN1 ZC3H13 CREG1 ZMYM6 SULT1A1 ZKSCAN1 CA13 ZMYND11 TIGIT ZNF141 KLHL8 KDM3B PRDM2 VCL TNFSF12 FBXO11 PELI1 SLC25A28 PARD3 FGFRL1 UBTF ZNF445 MAP3K2 HEXIM1 ABLIM1 RBL1 NSUN6 CCL3 BZW1 TIAL1 PRPF39 ENOX2 CD14 NUP98 GAA COX19 EPSTI1 HS6ST1 LUC7L2 PPP2R2A RFK QKI DYNC1I2 TRHDE FMR1 ARL5B MTOR DOCK10 COQ7 PAPOLA SEC16A ZNF292 ACTMAP DDX17 PPM1A ARHGAP26 PDE2A EIF5 ZMAT4 PLEC KDM2B FOXJ2 KDM4C ELL2 EIF4E3 DLEU7 PPP1R10 CHD1 SCLT1 PTX3 APBB1IP DRAM2 ZBTB21 SH3GLB1 PTK2B HECTD4 BNIP2 MID1IP1 FAM117B JADE2 CCDC126 RAPGEF2 PLK2 WHAMM TC2N USP49 ARF6 STT3B RFC2 CYTIP SMURF1 PRDX5 DYRK1A WNK1 SMIM7 SRRM2 CREB5 ZBTB43 MRPL55 INTS10 SNN KLF10 YY1 HIP1R DDX42 ABT1 ERO1A SREK1 HECTD1 MIB1 OTUD4 ANXA7 LATS2 HAPSTR1 METRNL LILRA2 MMADHC INTS6 CHD8 MGAT4A KMT2C CTNND1 VPS13C FAM43A DOK1 C8orf76 SLC30A5 HMGA2 IKZF1 SMCHD1 UBC ZNF644 RNF130 RCOR1 ZNF704 EBF1 QSOX2 STX16 VMP1 ANKRD42 CLIP4 SMARCC1 PTOV1 TRAK1 TMEM51 DHX9 PTPN11 KLHDC2 CD164 TOR4A TRPM4 PDSS1 FNDC3A ASAP2 SACM1L ADPGK PLAGL1 GUK1 ZNF639 BCKDHA KDM6A OSBP2 TBL1X MAPKAP1 HDGF ZNF148 OTUD1 ISG15 PHF2 NINJ1 RBMX CBLB TNIP2 JAK2 RBM38 PAXBP1 NAA50 SLC4A2 TSPAN3 NFKBIA EHMT1 TKTL2 BCR MRPL18 SNTA1 ZCCHC7 GNAI2 UBE2H MYCBP2 ITSN2 MITF GRN NFKBIB RNF7 ZNRF2 RMND5A FAAP20 SMAD1 ZNF706 TSHZ1 PCNX4 EOMES NCOA4 PROK2 GIGYF2 RCAN1 SEL1L3 DHX30 MZT2A USP24 CCNDBP1 KIF21A PHLDA2 ABHD11 PLEKHM1 CMTM8 BMPR2 SAT1 CHMP6 CPSF6 PPP2CA TPP2 CCDC170 ADGRG3 BMAL2 TLE1 FAM204A JMJD1C MAP3K9 GIT2 SLC26A6 SHROOM1 LILRB5 HFE CTSA EWSR1 SP100 LIN7A MAP7D1 PIP4K2A NABP1 MBD1 NTSR1 FOS PATZ1 NFATC3 FUOM RDX TUBA1C ZBTB25 NOCT NETO2 FKBP8 HTRA1 PUM2 ARHGAP24 KCNJ2 TMEM245 IER5 RORA TSHZ2 SIRT6 SLC38A9 ACTR2 RSU1 DSC2 VOPP1 DCAF12 TOP2B SMARCA5 SERTAD2 ZEB1 BRD1 NFKBIZ POM121 SLC16A7 HERC1 ZFHX3 FBXL17 SMAD4 NFE2L3 DYNC1H1 PRR7 NRIP1 KIAA1549 TMEM131 RIC1 AP3D1 DGKZ ALDOA RRBP1 ZFAND5 VPS9D1 FLNA MCL1 STON1 TNFAIP6 ELMO1 FNBP1 FBN2 SRSF3 HPS3 RHOU HNRNPD MAP3K13 PACSIN2 PPIE ODF2L TTYH2 TCERG1 FHL3 MYCL FCGR2B MAPRE1 SERPINB9 KLF3 CYTH3 HNRNPK STRN C18orf32 ACTG1 FXYD6 MNDA WDFY2 ITPR2 C21orf91 NAPG GNA13 CCNH MAN2A1 SPOCD1 ESYT2 LETM2 OSM TLK2 RPL18A SOD2 TP53BP2 GID8 ELF3 SENP7 PHF3 MADD QSOX1 MAML2 MAP3K7CL NLN BST1 ERGIC1 SMIM13 VCF1 RAB40C C1orf162 KLF6 DDX6 HOOK3 MED16 QPCT USP34 MYO1G ZBTB24 MTA2 PSTPIP2 KCNJ15 TMEM65 PQBP1 NKTR WSB1 DMKN NR3C1 ARHGAP5 MYADM SMARCA4 INSIG1 DHX15 STAT6 EIF3B UBE3C PDE4DIP ANO6 LPCAT1 RFX7 IAH1 ADNP2 BBC3 SERPING1 ERBIN IRS1 EDEM3 TSPOAP1 SMIM3 TCP11L2 SSH2 PODNL1 SRGAP2 HBS1L NCOR1 PRRC2C DPYD MCFD2 RPS24 RNF38 ZNF106 SEMA4B NUDT3 TCF7L1 HEBP2 MKLN1 NCAM1 TTC21B PSD4 PAFAH2 MMD SBF2 APMAP UBB BRD10 PHF14 GDE1 AKIRIN1 PSIP1 GSN COPS2 FAM20C TM6SF1 SUCNR1 ANKRD34B TNFRSF10D EMILIN2 RPS9 MAN1A2 RAB44 TSC22D2 SETX EXOC3 PHLDA1 GNG5 NFRKB CASK GSK3B IL1RN DENND2D CXXC5 BCL10 MAPK6 ZNF398 NAA15 TMX1 DOK3 CAMK2N1 EAF1 TNFRSF14 RPS6KA3 SMARCA2 RBM42 RNF20 PHF11 GRIK4 INTS8 SLC35A2 STEAP4 CDC50A CDYL MCPH1 SLC25A24 ADAP1 DOCK11 AREG ACIN1 G2E3 MKRN2 ZNF629 BCOR MBOAT2 TMEM248 ERN1 RNF220 PARVB EPC2 MAP3K1 ST7 RBM26 MCM10 ERCC6L2 DNMT3A ZMIZ1 RCN1 RALGAPB PAM STARD3NL AHR CARD11 FOXO1 MOB3B PLBD1 NRP2 REST OTUD5 ZNF185 ITPKB CD81 ZBTB10 FMNL2 ITGAM CBX4 VPS25 CTDSP2 MRPS24 SH3BGRL SMPDL3A EPS8 AGFG1 CASD1 UVSSA SIRT2 FKBP2 HMOX1 IRF2BP2 ZDHHC2 SCAF8 JADE1 YME1L1 ACTR10 MAP4 GINS2 ASH1L NCLN SIK1 MAGT1 ARPC1B KCNE1 ALDH2 VPS4B PDCD1 EIF2AK2 UNC93B1 HOPX UBE2M ARHGEF2 PELI3 ATG101 ARF4 ZBTB7A CTCF GNAL AP1S2 TLE3 STAT1 TPST2 TMEM205 INTS6L PRKAR1A ADCY9 GTF2A1 FBXL3 MYO9B MKNK2 CSTA EHD4 ZBTB18 ZNF33A PLCB1 SRF ITCH GABARAPL1 FSCN1 CDK11A EIF4G1 CGGBP1 MTMR1 MBTPS1 AFF4 TCF12 PNPLA1 CHLSN THBS1 CCDC106 PIM3 POU2F1 SMAD7 MEF2D TBC1D1 TNFSF14 AKAP11 KAT6A PAOX DDX19B SENP6 RYK GPHN FBP1 IDE EGFL7 HSPA1B FGD4 RPA4 ZFPL1 WAPL CREBZF SNCA CIMAP1C SLC2A9 BTF3 ZNF503 SLC2A4RG BTAF1 CDCA7 GNG7 ARID3A SUZ12 WHR1 SYNC CD300C KIR3DL1 HSD17B4 STK38L NFATC1 SESN3 PTPRE ZNF521 RNH1 CAPRIN1 PATL1 YY1AP1 SIN3A KLHL24 MSL2 MIOS GZMA IDI1 COX7B SERPINE1 RASGRP4 ERLIN2 TNFRSF11A UBR5 SHTN1 PRPF3 RLIM CDK13 CYB5R3 CEP350 PTP4A3 GORASP2 RAPGEF6 ZFYVE16 SOS1 PTAR1 MEFV DUSP1 GBGT1 IGF2BP3 GSK3A JCHAIN TRIQK USP47 DYRK2 ENGASE ING2 ADORA2B IRF2 TMEM255B CARD19 TRIB1 TACSTD2 AP3B1 CEBPA IL1B NKX2-3 LSM12 RASA3 METAP1 P4HA2 CTDP1 INPP4B RPS4Y1 AK8 NANS HDLBP DNAJB6 GLS CLTC TUBGCP2 PBRM1 CDC14A LAMP1 NHSL1 BCL6 PAN3 ARID1A HECA TNPO1 IPO7 TGFBRAP1 PPP1R15A C1orf116 DEDD SLC7A7 STAT5B SMARCC2 GNG8 MPP7 MPPE1 TIGAR TNK2 CLEC4D SNIP1 RBPJ ABI1 MFSD2A MYB UBXN7 KDM2A RNMT S100A8 COLQ CTIF AKT3 RWDD3 GPAT3 PHC3 TSPAN4 HIPK2 USP15 SPDYA BAIAP3 ANKRD12 UACA TNRC6A APPL2 ARL4C EIF4G2 DEAF1 MZT2B RNF187 SLC19A2 RTP5 ADM MAPK8IP3 MTDH PRTFDC1 PRNP GPR34 C9orf72 BPTF MKI67 HGSNAT PABPN1 MARK2 CCR5 PHC2 CYFIP2 STMN3 STYX ZNF438 EEF1A1 EID2 QRICH1 TRPV4 SARNP RNF125 XAF1 MGST1 CALM3 ZNF451 MXD4 ATOSA TNFAIP3 SUN1 KDM7A SAMD14 CREBRF BAHD1 EIF1 TSC22D1 MSRB3 ADAM19 CPEB3 TSPYL2 IL18RAP RCC2 PLCH2 GNB1 VANGL1 CHD3 SLC25A37 CDH26 BCL7C E2F3 RRAS TNKS2 PF4V1 MMGT1 CNOT11 MCRIP2 ZCCHC2 HOXA7 ZDBF2 INPP4A WDFY3 NRIP3 FOSB SMAD3 NFYA CHD4 IVNS1ABP EXTL3 UBN1 ARAP2 CSE1L CTSZ EXT2 SMG1 FBXW7 FRRS1 DPH3 HES4 DCAF5 AZU1 USP22 RAB11FIP2 PPDPF GDI2 NMB ITPRIP PLXDC2 RAB9A BRWD1 CLTCL1 RFFL TNFSF13B FOSL2 JAK3 LILRA6 EXOC3L2 LRRC27 LCORL TMCC2 FCGR1A PDZD8 TP53INP2 RNF138 TYK2 KDM1A INPP1 ZBTB16 MAPK1 MT2A NPIPB4 NOL4L BTNL9 MAP3K4 TUBB1 ZSWIM6 USP12 HIVEP2 CMPK1 CD1D SPRYD3 SGSM2 PIKFYVE MEPCE ATP8A1 ARID1B NLRC5 USP38 NDUFA11 MAP2K2 GSPT1 AQP9 MAP1B TMIGD3 CTSK UBE2A DDX3Y LGALS9C ZNF592 UHRF2 CALD1 STRN3 SRD5A3 SLC25A23 UBL3 SRGAP2B ZFX MFSD2B CHAD SOS2 RAB5B STK38 GNAS AMD1 PAFAH1B1 SLC4A10 TDG BHLHE40 MAP3K3 IRS2 COXFA4L3 USP7 LARP4B NEU4 POTEM CCND3 ANAPC15 CCNY NQO2 FCHSD2 WDR1 FAM107B CDK6 ARRDC4 SEC14L5 BTG2 DUS1L ETNK1 CTBS CD302 MAP2K1 SEC63 EVA1A BIRC6 EGLN3 SLC25A3 RFNG MSI2 TRPM7 FOXO3 MDFIC TCF20 SORBS1 CCNK GK NACC2 EIF1AY ACTN4 COBLL1 APTX BTBD2 LDLRAD4 ABHD13 MCM4 ZFP36 SF3B6 PDIA5 PDE4D ZBTB20 PRRC2A LRIG1 PLAGL2 OTULIN SMUG1 UBE2L6 HMGB3 FAH CHORDC1 LILRB1 SPPL3 ATP11B TBL1XR1 NUDT4 STK32B SEC24B CACNB4 PI4KA NRGN FKBP1A GPBP1L1 URI1 DENND1A ATG7 MBD6 HNRNPA2B1 ANKHD1-EIF4EBP3 SGPP1 IFFO2 RUNX1 ZNF703 HUWE1 SLC16A6 ERC1 GOLPH3 RPTOR DLG5 SLC15A3 ANKRD13A USP33 CRYBG3 PPP1R9A DMAP1 RBM33 MCMBP ABCA1 IER2 CRTC3 ARHGAP30 LIMS1 DYM NIN RNF44 NME2 PDS5A INSR PDK4 EZH1 PPHLN1 C1orf35 CD24 SIGLEC9 HERPUD1 MAPK14 PAQR8 GSE1 PTBP1 DNAJB14 CDA BAHCC1 NFIX KIAA0930 CEP15 LGALSL SAMD8 NAP1L5 KIF22 GPER1 LAPTM4A CSNK1G3 HOXA10 HERC3 CNN2 INAFM2 RBM5 LDB1 IL27 UBP1 TOX KLF16 RAP1A JUN SH2D1A C3orf52 UBA6 TUBA4A SIRT1 DTNA ASCC3 ABHD6 IQGAP2 ARAP1 LGALS9B KNDC1 EEIG2 DENND6A ASAH1 HIF1A CAMK2B FCHO2 ING3 JAZF1 THRA ZNF638 AGAP3 CORO1A CCL5 GRK6 LYSMD2 MLLT6 FKBP5 PCBP2 WDR82 ADD1 ATPAF1 ID1 EREG CDS2 ZNF460 TNRC18 PIEZO1 KBTBD11 CD69 TLE4 MIB2 REPIN1 EEF1D HELZ CDC42EP4 ATL3 TPMT MKRN1 CHERP VEZF1 CHMP2A CDHR1 ATG2A NIM1K SAFB AP3S1 CXCL8 TM9SF3 LUC7L3 FUCA2 CHST2 SIDT2 GRAMD1C CSDE1 CLEC4E ISCA1 L3MBTL4 CSNK1D PTP4A2 PARP14 NICOL1 DENND5B CNDP2 ATF7IP2 ME1 TIA1 PPP1R12B HMGN3 ANKLE2 OCEL1 EPS15 SLC43A2 AK4 POGK SERTAD1 CDC73 TMTC2 MED29 AEBP2 RAB22A LILRB4 MBD5 LNPEP MX1 UBQLN2 PICALM ZNF672 BAX MAFK STK10 DMXL1 TKT SF3B3 CDADC1 SQSTM1 TRERF1 EIF2S3 RXRA ELOVL7 F13A1 TRIM38 COCH SIVA1 TMEM167A ZNF511 ACTR3 NAGPA ECHS1 PELP1 MTHFD1 CUL3 KDM6B CXCL2 SRSF7 EHD1 CCDC92 SPATA20 TMEM144 ZNF652 DENND4A BLTP2 KLF9 CAT ZNF516 ATXN7 TAS1R3 TCAIM MYL12B BRAF ARHGEF3 MEF2A KMT2A HOXA6 RAD23B ZBED5 DLG1 TPM4 YDJC PHF10 CRISPLD2 SPAG6 ABHD5 STK39 RNF169 CLPX PARP9 PRKAG1 UHMK1 MAP4K4 ANK3 RAB3GAP1 ITGB2 PIK3CA MBNL1 WDFY1 CERK SPX GLCCI1 AFF1 PTGER4 TTC39C KCNK6 AHCYL1 SMURF2 TSPAN14 EMSY DPH1 GLRX2 PPP1R16B TMPO CHD6 ETF1 SYNGAP1 IQSEC1 MCTP1 IPMK CSNK1G2 NEK7 CDC14B GAPVD1 RAB20 GGA1 RNF166 RNF207 SYTL2 UBR3 RAD23A PPT1 ANO9 PTCH2 ZSCAN5A EIF3A ZFY CDC5L G3BP2 SLK TMEM165 PLA1A CUL4B NUFIP2 OXTR ASF1A NUP50 RGS3 OAS3 RBMS2 CCNL1 MROH1 PLAUR SAMD3 TNFSF4 U2AF1 ACAP3 RHOF DRC8 HNRNPR LRRC8D RUNX3 MYH9 RERE SERTAD3 FRYL POGZ CD44 ATP2A3 PSMA2 RNPS1 PLCL2 EP400 ZNF618 UFL1 NR1D2 ANKRD33B TAOK1 APOL6 TOB1 E2F5 HLA-F BRI3 RBBP5 ATXN3 ENDOV XKR6 CCPG1 ZC3H7A DDX3X OR2L13 INO80D WRNIP1 RNASEH2B GFRA2 CHN2 GNB2 KLHL11 SLAIN2 CHKA GAS7 STXBP3 STK11 ACRBP RBBP6 S100A9 CBL ERG PKP4 TAF15 ZNF710 ADAM10 PGRMC2 CPNE8 BRD2 JUND ENO3 NFKB1 ANP32E ARCN1 RIPK2 PTGER3 ATG10 MIDN CAMTA1 RICTOR BLK AMFR BCL2 RANBP2 TAGLN2 TMEM263 ARPC1A RC3H2 NOP56 FAM50A MAK OGFRL1 SERPINB10 RBPMS RAN TMEM170B ADGRE2 HNRNPF POMK CDT1 LAG3 MAN1A1 ADIPOR1 GNA15 MATK ZNG1A MGA SLC3A2 MCM7 COMMD3 SYT1 BNIP3L IFI44L AGPAT1 EPHB2 CORO7 EHBP1L1 HCST ZNF507 UVRAG SHISA8 GIMAP6 FAM89A EIF3E FBXL16 PABPC1 RUBCN PKMYT1 STX12 RELB SLC25A38 FCGR2A RALGAPA1 CBX8 AKT2 ANKHD1 MEN1 BAZ2A SPON1 LEPR EGR1 PDXK IL1R1 PPP1R12C IRF9 GNAI1 SLC12A6 LCP2 NSMAF FURIN DBP NCOA3 SLC22A5 GAK TFEB MOB3A HMGN2 WTAP CFAP96 ADARB1 CCDC69 EPHB3 TFE3 WDR49 ZNF195 CREBBP BTBD9 FTCDNL1 SON ANPEP CALCRL CYFIP1 HABP4 PLEKHA2 PYURF MEX3C LRCH3 FAM91A1 SPON2 YPEL5 FAM199X PPP4R3A ACSL4 SFT2D2 FBXO33 POM121C RAP1GAP2 GATAD2B LCA5 RAD21 CA2 TBC1D10A SGK1 SH3BGRL2 STAT3 SGMS2 BCL9L USP14 RPL26 AGO2 SLC38A2 NFIL3 IQSEC2 CTBP1 ARHGAP22 NUP153 PPM1K HGF DNAJC13 USP36 CLEC5A VNN2 CCDC102A NXPH4 EDEM1 STYK1 RIPK1 NFAM1 CCL2 LY6E SENP2 RAF1 SRGAP2C SLC36A4 KPNB1 YEATS2 PDCD5 RUVBL1 SERPINB6 FLI1 ARID2 SASH3 IL6ST IMPA2 TMEM18 RAP2C FBXL20 RASGRF2 ZNF217 PTGFRN SLAIN1 SYAP1 ZNF787 MINK1 VCAN CYLD CEP85L TREML1 PHIP IRGQ IGF2R RNPC3 HOXA9 CRTAM XRN2 PDS5B SLC24A4 ZNF641 AGO3 TRPM2 SPTBN1 CHD7 STAC3 SPPL2A FBXO31 OXSR1 MXI1 CHMP2B LDLR P2RX4 CLPTM1L COX10 PFKFB3 HRAS UBAP1 DAZAP1 NUP58 CYB5D2 MSRA RASSF3 FRMD4B HIVEP1 ARHGEF18 TPM1 PDE8A RNF135 NAP1L1 CSMD1 AP2S1 DNM3 GPR55 CTSH PITPNC1 DICER1 HES6 GSAP TNFSF10 IFT81 CTDSPL SMIM14 CDK4 MAX SESN1 TGFBR2 RUMY1 PLEKHM2 PARP4 CHD2 SAP18 PHLDB2 TRA2B TUFM NECAP1 GPR35 ATAD2B SLC40A1 CSTB RASGEF1B NUDT15 PPP4R1 TNFRSF10A C2CD5 PTPRJ PPP1R15B TRIOBP PROSER2 RRP12 OSBPL1A LATS1 MAPK1IP1L APC STEAP3 RHOG SRSF6 PHACTR1 HIPK3 SOX7 SLC31A2 CDK17 LSM14A UBR4 PNPLA8 BRPF3 ADCY4 SRSF9 GTF2H2 SPTAN1 ARIH1 ATP6V0C FAT4 HMGCS1 MAP3K8 PARP8 ZBTB38 KHDRBS1 GOLGA8A PSME4 CKAP5 DBN1 GARIN4 CD47 LPIN2 PDCD4 PSMG2 ZNF664 TNFRSF12A DYNLL2 SLC25A25 FAM120B FAM13B MFSD12 PLAA PRR5 WDR74 SETD2 PLD3 BCL11B DDX21 FSTL1 PCBP1 UBE2D1 YIF1B ZNG1B PRRG4 RBM18 UBA3 CAB39 PKN2 EXT1 DUSP2 AZIN1 RCOR3 CREB3L2 MICAL2 TRAPPC10 JAK1 RASSF5 XYLT1 SLC6A12 ZDHHC1 SAMD9L SAMHD1 IPO8 GABARAPL2 PLK3 ATP1B3 SETD5 GIMAP8 CCSER2 ULK1 PHF12 FNIP1 SOCS6 REEP5 IL12RB2 COX18 ARHGAP6 LCOR RPL9 CISD2 RASAL3 KTN1 KPNA4 CDC42SE2 DUSP8 AKT1 IFNGR1 CUL1 CCL4 RAD50 SAMTOR PSMD3 RAB21 GPNMB EBPL PPM1B NCOA6 CSNK2A2 NDUFV2 PHOSPHO2 C5orf15 AKIRIN2 RNF144A CDKN1A CTDNEP1 MFAP3L CLIC3 RGS2 IL31RA MAP3K11 ZBTB11 RBM12 CXCR4 HIPK1 MED13L PPP3R1 CWC25 SETD7 ACSL3 ANXA1 NR4A3 MDM4 PHF19 MMP14 PRKD3 S100A12 ADAR CDV3 PREX1 TMUB2 LRRC23 UBE2G1 UBAP2L PDZD2 EZR ECE1 AP3S2 DIAPH1 LRP12 KLRC2 ARFGEF1 CPNE1 PRKAA1 ADNP SCART1 CKLF HSH2D MCM3 PPP2R5E AGBL5 ACAP2 PLCL1 SH2D1B UBE2F ZBTB1 TESK2 PAK1 BAZ1A NLRP3 REPS1 PFN1 AKAP13 CNBP HLX IL18R1 NRG1 MNT EFHD2 ANO10 OSBP USP9X LTB4R SPA17 ATP6V0A1 CAP1 NFAT5 ACVR1 ZMYM2 TXK NCF2 MME VIM TP53I3 UBE2D3 SLA FOLR3 GPRASP1 HMGXB4 FMNL1 NR2C2 THOC2 KBTBD8 PSPH RNASEK IFRD1 DUSP7 JARID2 HPSE SPTB NAMPT CSGALNACT2 TRIM28 ZNF589 SCAF4 KBTBD7 RCBTB2 AFG3L2 DNTTIP1 FAM131A S1PR4 ID2 MAP4K1 RGL2 MICU1 GTPBP1 KCNC3 TNNC2 PTPN1 SLC15A4 TICAM2 SYNE1 SPCS3 NPIPB5 STAU1 S100A11 USF3 CCNI CTAG2 RHOBTB1 STMN1 ARHGEF40 TMEM158 ADAMTS10 GCNT2 PRKX ITM2B MIA3 MSL1 FKBP6 GNAQ ZNF804A ASXL1 PAIP1 FOXK1 PCNX1 REL MTMR3 CD300A EID1 IFIT2 TGFB2 ACOT9 ALDH18A1 CNKSR2 PCGF3 SMAD2 EIF4EBP2 EIF2AK3 MAU2 HINT3 ARK2N ARL4A FOXN3 CITED2 ULK2 NDE1 CD7 PYHIN1 MKKS WWC1 GCA HMGA1 ITGA5 ZFP36L2 CCM2 SGK3 PPP1R26 RNF157 LSM14B DSTYK CDC34 CIDEB RNF103 DCP2 KMT5B RASA2 ZCWPW2 PPP1R14B DNAJC25 UBR2 AHCTF1 SCYL2 BCL3 KLF13 TNF TMEM9B C4orf33 ATF4 UQCRFS1 MAPK7 KCNAB2 SCPEP1 AGAP2 TRA2A PLD2 MAST4 FBXL5 FCN1 TFDP2 DMTF1 GNG11 DIP2B ZNF384 ZHX2 MXD1 DNAJC21 SH3KBP1 KLHL15 EGR3 CAMKK2 SSPN PLIN3 RNF111 PCM1 TXNL4A PTS DNAH8 XPO1 SH2D2A STK32C OPRL1 EIF4G3 CAND1 PPP2R5A ITGB7 CSGALNACT1 WDR75 YTHDC1 NSMF ELOVL1 AP2A1 BASP1 OSR2 ANKRD11 ZSWIM7 RHBDD1 CDKN1B DNAJA2 CYCS GP9 RBM15 NFE2L1 ST6GAL1 FOXJ3 PURA TAB2 NDUFB7 TRAK2 TRIP12 PHF20L1 PACS1 FYN RALGAPA2 YLPM1 SEC11A TEAD2 ZNF687 RAB1A PGM2L1 HERC5 HERC4 VPS13D LGALS8 TSC22D3 LENG8 CTTN RBMS1 GRAP2 ZNG1E SP4 HMBOX1 ELK4 MAFF AP2A2 SMAP2 IFI30 WIPF1 GPCPD1 CHCHD4 RUNX2 SPEN PMAIP1 GNG10 TFDP1 CDC42 SYNCRIP LRBA WWP1 CRY2 TMEM179B UBA5 ABR LAP3 ASXL2 NR4A2 ARHGEF1 INTS3 EP300 BDP1 NBR1 SLITRK4 WNT5B SH3GLB2 SNX33 CTNNB1 ANKH ZC3H18 PIGZ TRPC4AP DZIP1L PLCG1 SATB1 UBE2Z PLEKHG2 GRK2 SPOCK1 CTDSP1 ETS1 LRRFIP2 HTR1F HNRNPU SLC25A36 NFX1 CCDC18 RRAD RAB13 PSMA6 ARHGEF10L TNFRSF10B MLXIP NCOA2 STX11 ODC1 PDE7B ABI2 SCAF11 LRRC58 ANKRD17 OR52K2 KCMF1 SDR16C5 REV3L FUT8 SECISBP2 SMAD5 NLRP12 RAI1 CTSS DOCK1 DNAJB4 DNAJA1 ANKRD44 EIF4B XKR8 EPHX1 PPP6R3 PTPN2 API5 CAST SEMA3B G3BP1 CHPT1 TCF25 SETD1B TPT1 DNAJC25-GNG10 SMG7 STK24 METRN CIZ1 BAZ1B TGFBR1 THRAP3 C5orf24 MAP7 DEFB1 CHMP1B RELT TMEM108 CLASP2 KLF4 ARK2C FAF1 PHC1 TUBB4B PRKAG2 ERAP1 STX18 ARHGAP17 RELL1 ZBTB44 WLS ZC3H14 JUNB USP25 HNRNPL MRPL11 BCLAF1 MYLIP DENND4C S1PR5 PRKD2 GTF2I SIRPA DDIT3 VAPA OLA1 RPP14 IFT20 BLTP3A TCEAL3 TLR3 SRP9 GZF1 SLC38A1 HYOU1 TLR5 NEK3 LRPPRC RWDD1 CMIP ATG5 BAZ2B ITGB1 ING1 DDHD1 PJA2 TWF2 GPAT4 IPO9 AGTRAP AHNAK IRF1 SNTB1 CCDC88C TAX1BP3 BAG3 FNDC3B USP10 TTBK2 CYTH1 PIK3R1 ATF3 ILF3 SP3 UBE3A UBE2S ZMYM4 SPAG9 ZFR PAG1 STX2 PBX2 RPS6KA1 ZFTRAF1 DGCR6 NXT1 MYO7A TRAF5 FZD1 ARL17A HBP1 UGT8 CNOT1 CAPN3 ZBTB7C RHOB HDIP1 GADD45B FHIT NFATC2 PRR3 DUT GTF2F1 PSD3 ST3GAL6 DNM2 TRIM36 ATF7IP PPP2R1A ITGB5 CD2AP CEBPB USP11 MCEMP1 SORL1 RANBP9 STIM2 RGS14 SOCS5 TNFSF9 ZHX1 MAP3K5 UTY EEA1 TLN1 SIK2 RABGAP1 KANSL1 SLC6A4 NASP CSRNP1 NAIP PDE7A DOCK9 FAXDC2 TIPARP PRKACB SIK3 LEF1 ADARB2 APBB1 GPBP1 SLC25A29 CUX1 BDNF ELAVL1 ANAPC11 RAB8B MEX3B DIS3L ZFP36L1 RBM7 CBR1 NCOR2 NFIC ARHGAP21 CD83 TOM1 PCF11 ISY1

Column: mmc1.xlsx-Table_S23-Differential_up-regulated_genes_and_their_shared_frequencies_in_different_B_cell_subpopulations
Genes (512): PPP2R5A PRPF8 PABPN1 SELL NUCLEOLIN PLCL2 PLCG2 CMPK1 ST6GAL1 STUB1 PPP1R18 STARD7 TUBB4B SYNGR2 BTG1 ACBD3 FCMR PDCD7 WIPF1 KLHL5 FAM53B TFEB PTEN HEXIM1 CLPTM1L CCND3 FMNL1 NSMCE3 MDFIC TRAPPC10 INTS6 JUN ATXN2L IRF8 CTDNEP1 YWHAH HLA-DRB5 FAM120A FOXO1 PPP1R10 BANK1 CMTM7 S1PR1 BTG2 ATP5F1B ADAR SOCS1 WNK1 SHISA5 RIN3 SLC25A32 SRRM2 HSPA8 ELK4 POM121 BCL2 RASAL3 CCDC88C TRIM22 HSP90AB1 MGAT5 E2F5 ZNF107 NIN GNAI2 PACS1 AKAP11 GNB2 DUS1L PCBP1 PPP3R1 YLPM1 ERGIC1 LYN PTPN6 PIK3AP1 ARIH1 IKZF1 RERE PNRC1 MAP2K2 TBC1D1 CLIC4 CD53 RRAS2 BASP1 GRK6 TOP2B UBTF FCHSD2 FCRLA SMAP2 CALR GNAS GPR183 OSBPL10 CYBA NME3 FAM117B RAPGEF1 YPEL3 CCNY ETS1 PLEKHM2 TACC1 CTSZ FLNA TUBA4A BOD1L1 VPS13C PTK2B TASOR SASH3 AP3D1 CYFIP2 CTBP1 LARGE2 NONO USP24 SPTAN1 RBM38 EEF2 HFE IRAK1 CD55 SF3B3 CDK13 PRKCD SHISA8 ACTR2 LYL1 REPIN1 CD69 TAPT1 DBP PIM3 TSC22D3 MSN THAP11 UBA1 MPRIP MAP4K4 CXCR4 BRI3 GSK3A MARCKS FAM117A MAP3K1 CSNK1G2 UBE2S RUBCNL BCL7C AFTPH NUMA1 STRBP CAB39 HBB TNFRSF13C OTUD1 ARL8A FOS SYVN1 SMAD4 UBE2R2 TCF3 RNF220 MZT2B KLF13 PIM2 PPP1R14B PREX1 PDS5A SMCHD1 LRPPRC PDE7A TRIO TNFAIP8 SAT1 PKN1 FKBP8 PTPRC IRF1 MAP4 TXNIP RHOB GNB1 MAP3K2 ARF6 KMT2A VEGFB SIPA1 AFDN BZW1 FBRSL1 MTPN CITED2 MCM3AP ABHD17A KIAA2013 CBX4 FNTA JUNB WTAP SAV1 PRRC2A TAGLN2 SUZ12 PTPN18 UBB HNRNPL PRKCB MZT2A ACTB RBBP4 EFHD2 ALOX5 MAPK1 FADS3 TAF10 MCL1 RAN LAMP1 EIF5 NUDT3 MKNK2 SIPA1L3 WAS HEBP2 NEK6 EIF4A3 ADD1 ST14 SLC15A4 DUSP1 HLA-F DTX1 NCK2 PIK3CD RGS2 DNAJB1 TNKS2 TMEM259 WHAMM SRM CHPT1 CPSF6 RUNX3 SH2B2 JADE2 PRKCE MYH9 NCOA4 SET CD81 CD79A GCNT1 CDKN2D LY86 AKT1 USP34 HIPK2 SON GNA12 TMEM248 CDV3 RNPEPL1 POU2AF1 CDK5RAP3 ZNF217 HEXD TARDBP PPP6R1 YBX3 TLE1 PPP4R3A ADA2 ZNF652 KHDRBS1 EIF3B UBE2Z ATP2A3 ORAI1 CRYBG1 IQSEC1 PRRC2B STK10 TP53INP1 FBRS EIF4G2 ZFP36L2 RNF44 ASXL1 PABPC4 RNF187 KPNA4 DUSP22 CD83 SND1 BLOC1S4 GNA13 SUN2 NFATC3 SF3A1 AHNAK SLC25A1 GRK2 ZFP36 ODC1 STK17A EGR1 NR4A1 GDI2 IRF2BP2 TCTN1 EFCAB14 SNX3 TMEM238 SPEN ZNF639 LARP4B TLE4 AFF3 VPS37B TRAK1 PPP2R1A TSPYL1 EZR RIPOR1 MALT1 CNDP2 MBD2 LCP1 PTP4A2 CXCR5 TMEM131 SMARCC1 HNRNPK SH3BP2 COTL1 PURA JUND MCTP2 DUSP2 MYLIP PSD4 EIF4G3 UBALD2 HHEX MARCKSL1 HECTD4 UNC93B1 CTCF GSPT1 EHBP1L1 KLF2 AKAP8L SUPT16H DAZAP1 HMGA1 TLE3 LFNG ATM MAZ RASGRP2 RAD21 IER2 TSR3 NUFIP2 BACH2 ARRDC2 ATF7IP PIP4K2A SF3B4 TUBA1B SEL1L3 HNRNPD ZNF267 DDX5 CTDSP1 SEMA4B PTPRJ VAV3 STIM2 CHMP7 AMFR BTAF1 KRT10 CEP120 ZFP36L1 MACF1 TSPAN33 DNM2 ALYREF TAGAP CIITA MYC SCAF4 TLN1 TUBB AKNA MAT2A TRIM28 SRSF9 DENND5B CDC42SE1 SNX25 ETV6 COPA R3HDM2 NFKB1 ITGA4 AKAP17A CALM2 PLEKHO1 SNX9 PTOV1 STK24 HNRNPU CSK GADD45B CXXC5 QKI SRSF2 RESF1 CYBB UCP2 LNPEP SLC38A2 TMEM107 TSPYL2 S1PR4 SFPQ LAPTM5 RBM15B PHC3 UBE2M SRSF7 PABPC1 URI1 HERPUD1 TAB2 CD164 DDB1 SETX MYO9B ARHGEF1 EPS15 SIK3 HNRNPUL1 E2F4 MMP24OS DUSP5 TMEM203 NFATC1 ARHGAP25 ARHGEF18 WEE1 SH3GLB2 CDKN1B RAD23B DDIT4 HNRNPAB SSU72 DNAJC21 TXNDC5 NFKBIA BRD2 FAM120B RAC1 SPI1 RNASE6 BRD4 NFKBIZ CBFA2T3 STT3B NXPH4 OGT ANKRD13A ECI1 CUL3 ARHGAP45 PTBP1 SIAH2 EIF2AK3 SETD2 IGF2R IER5 NENF HVCN1 ARHGAP17 CAPNS1 BRD7 TRIM44 TCF7 ZBTB7A HNRNPF CCNG1 FAM107B TGFBR2 SMARCD2 DOCK11 HDGF ZNF318 SERTAD1 PPP3CA FCRL3 GLS SYNC POLR2A BMP2K ANKRD11 TXNL4A

Column: mmc1.xlsx-Table_S24-Differential_down-regulated_genes_and_their_shared_frequencies_in_different_B_cell_subpopulations
Genes (229): MAP3K8 NFKBIZ DDX21 TAPBP ZFC3H1 PAK2 PLEK ABCA1 MBP BCAS4 BCLAF1 COQ7 PARP1 PFDN5 ARPC2 IER2 CFAP20 STK17B YWHAB NME2 GPBP1 NFKBIA DDX17 RNMT CNN2 RHOA GRB2 FNIP1 LITAF FGD2 TAX1BP1 TRA2A TSC22D3 KLF6 EAPP POLR3GL HLA-DPB1 NR3C1 TAF1D RIPOR2 NFKBIB GABARAP STRAP NBPF10 RNASEH1 ALDOA NAP1L1 XAF1 TAOK3 LUC7L3 VPS51 DAZAP2 SYNCRIP MED10 ACAP1 RWDD1 PCM1 PNRC2 CPNE5 UFC1 RAB2A CD180 ROCK1 CD44 DUSP1 MTDH EIF1B NUCKS1 PRPF38B CD48 N4BP2L2 CLEC2D CIRBP RBL2 ITGB1 TNRC6B VCPKMT PRRC2C ARHGAP15 SLC2A3 PNISR EIF3M YPEL5 CORO1B EIF3F SRSF10 PEBP1 CD52 WSB1 REL SAT1 ARL4A TRIM38 PMAIP1 CCNI CD83 JUN SKAP2 AKAP9 RIC3 TRPM7 ZRANB2 RHOB EPC1 CCDC12 YME1L1 JUNB CD69 GADD45B CRIP2 CALHM6 POU2F2 CHD2 SMIM14 PPM1K PPP1R2 POLR2E CORO1A HLA-B C22orf39 FYRD1 ARHGDIB ARPC1B DYNLRB1 HMGN2 RAB11FIP1 EVI2B JMJD1C TRAF3IP3 FTL PNN FNBP4 VAMP2 ANKRD12 SMDT1 SRSF11 CCDC69 STK4 TPR TRA2B NAAA TXNIP ENSA CLIC1 IFRD1 SECISBP2 HMGN3 ARPC5 SARAF REEP5 HLA-A RBM39 NOP58 SBDS MBNL1 OSBPL8 WDR74 PCBP2 PCF11 TMSB10 TPD52 ACTG1 C12orf57 FOXP1 PPP3CC ATRX UBA52 TAF11 HLA-DQA1 DCAF7 RAB24 TTC14 CCDC59 TTC3 ZBP1 BCL7A CCNL1 PPP1R15A RSRC1 SMC6 FAM204A ARL5A MPHOSPH8 TKT EAF2 IDS SRSF7 MYO1F TMEM156 TUBA1A EMD ARID5B TLK1 JAK1 SERF2 SCML4 EIF3L UBC KIF20B CYB561A3 EIF1AX EIF1 EEF1A1 CTSS SLC25A6 FOSB RAB29 NOP53 EIF4B PARP15 VPS36 FOS SELENOH RANBP2 NBPF14 HLA-DQB1 S100A4 DNAJB6 BSDC1 DBF4 NDUFB5 PTPRCAP MED19 KIF9 PYURF CD79B UPF3B BIRC3 SCAF11
